Paper: PMC9205082
Gene lists read by software from the paper's tables and supplementary files (Rummagene). Names were converted to human gene symbols, whatever the organism studied; row order is not kept.

Column: 12985_2022_1825_MOESM1_ESM.xlsx-A_vs_B_diff_prot-Unnamed_2
Caption: after iTRAQ labeling coupled with LC–MS/MS analysis. In A549 cells infected with SIV strain SH-20**1**  Additional file 1: The fold changes of all significantly differently expressed proteins in SIV-infected cells
Genes (64): THBS1, CPD, H1-2, CRIM1, HS6ST2, CCN1, FAM53C, NEO1, TGOLN2, GABARAPL2, MBNL1, TAF4, GLG1, HGFAC, DAG1, H1-3, IL13RA1, FN1, CISD1, COMMD3-BMI1, DSC3, SLC2A3, H1-4, NCR3LG1, EEIG2, MAP3K1, CNN2, PRSS2, GC, SLC7A5, CBX2, RPL29, KRT9, GALNT1, KRT1, UPRT, KRT2, HLA-C, CD320, KRT10, APOB, BRD9, ITM2C, SGCE, VTN, ADIPOR1, ITIH2, PTP4A1, PRKAB2, FDX1, SLC39A14, HLA-A, COLEC12, APLP2, NDFIP1, APOE, TF, PCDH7, PHF3, EFNB2, CD46, RIPOR1, TNFRSF10A, HMGN4
